Paper: PMC12288349
Source: Rummagene, which extracts columns of genes from supplementary tables. Genes are given as human symbols even where the study used another organism, and not in the table's order.

Column: 40001_2025_Article_2940.nxml-Table_1-Gene
Genes (5): CIRBP CREB5 MAPK14 PEBP1 PTGS2
